Gene lists read by software from the paper's tables and supplementary files (Rummagene). Names were converted to human gene symbols, whatever the organism studied; row order is not kept.

Genes (2317): AAGAB, AAK1, ABAT, ABCA2, ABCA4, ABCA7, ABCB4, ABCC1, ABCG4, ABCG5, ABHD2, ABLIM1, ABLIM2, ABLIM3, ABR, ACKR1, ACLY, ACOT7, ACOXL, ACP5, ACSF2, ACSF3, ACSL1, ACSL5, ACSL6, ACTA1, ACTL9, ACTN1, ACTR3C, ACVRL1, ADAM19, ADAM29, ADAM32, ADAMTS12, ADAMTS15, ADAMTS16, ADAMTS18, ADAMTS19, ADAMTS2, ADAMTS20, ADAMTS9, ADAMTSL4, ADAP1, ADARB1, ADARB2, ADCY1, ADCY10, ADCY2, ADCY5, ADCY7, ADCY9, ADCYAP1, ADGRA1, ADGRA2, ADGRB1, ADGRB3, ADGRD1, ADGRG1, ADGRL3, ADGRL4, ADK, ADM2, ADPRS, ADRA2B, AFAP1, AFAP1L1, AFF3, AGAP3, AGK, AGO2, AGO4, AGR2, AGR3, AGRN, AGXT, AHCTF1, AHNAK2, AIF1L, AIFM3, AKAP13, AKAP8L, AKIP1, AKT1, ALDH1L2, ALDH3A1, ALDH7A1, ALDOC, ALK, ALOX12B, ALOX5, ALPK1, ALPK2, ALX1, ALX4, AMDHD1, AMER3, AMH, AMT, ANGPT2, ANK2, ANKDD1A, ANKMY1, ANKRD23, ANKRD44, ANKRD46, ANKRD6, ANKRD9, ANKS1A, ANKS1B, ANO2, ANO4, ANO8, AOPEP, AP2A1, AP2A2, AP3M2, AP4B1, APBA1, APBA2, APBB1, APCDD1, APH1A, APOA4, APOB, APOBEC3F, APOLD1, AQP6, ARAP1, ARFGAP3, ARFRP1, ARHGAP23, ARHGAP26, ARHGAP27, ARHGAP40, ARHGEF10, ARHGEF15, ARHGEF19, ARHGEF28, ARHGEF3, ARHGEF4, ARHGEF40, ARHGEF7, ARID1B, ARID3A, ARID3C, ARID5A, ARL10, ARL4C, ARPC1B, ARRB1, ARVCF, ASAP2, ASCC1, ASCC2, ASCL2, ASIC2, ASIC4, ASPG, ASPH, ASPSCR1, ASTN2, ASXL2, ASZ1, ATCAY, ATE1, ATG16L2, ATP10A, ATP11A, ATP1B2, ATP2A3, ATP2B2, ATP4A, ATP4B, ATP5MC2, ATP6V0A4, ATP8A2, ATPSCKMT, ATXN1, ATXN3, ATXN7L1, ATXN7L2, AUTS2, AXIN2, B2M, B3GALT1, B3GALT4, B3GAT2, B4GALNT1, B4GALNT3, BACE1, BACH2, BAHCC1, BAIAP2, BAIAP2L1, BAIAP2L2, BANP, BARHL1, BATF3, BCL2L11, BCL2L14, BCL2L15, BCL3, BCR, BEST1, BFSP2, BHLHE40, BHMT, BICD1, BID, BIK, BMF, BMPR1B, BNIP3, BNIPL, BOC, BOD1L1, BORCS5, BPI, BPIFB4, BPIFC, BRICD5, BRINP3, BTBD17, BTBD19, BTBD9, BTC, BTNL2, C10orf105, C10orf53, C11orf52, C12orf56, C12orf60, C14orf132, C19orf33, C1QL1, C1QL3, C1QL4, C1orf198, C1orf21, C1orf94, C22orf42, C2orf80, C2orf81, C3orf52, C8orf34, C8orf82, C9orf152, CA10, CA4, CABCOCO1, CACNA1A, CACNA1B, CACNA1C, CACNA1I, CACNB2, CACNG3, CACNG5, CACNG8, CADM1, CALB1, CALCB, CALHM3, CALML6, CAMK1D, CAMK2B, CAMKMT, CAMKV, CAMTA1, CAPN1, CAPN2, CAPN9, CAPS, CARD11, CARD9, CARMIL2, CARS1, CARS2, CASP2, CASP4, CASP8, CASZ1, CATSPER1, CBFA2T3, CBLN2, CBLN4, CBX6, CBX7, CCDC102A, CCDC154, CCDC180, CCDC186, CCDC24, CCDC33, CCDC61, CCDC68, CCDC69, CCDC80, CCDC81, CCDC85A, CCDC88C, CCHCR1, CCKAR, CCN2, CCNL1, CCSER2, CCZ1B, CD164, CD1B, CD1C, CD1E, CD248, CD27, CD4, CD55, CD59, CD72, CD81, CD84, CDC14A, CDC42BPB, CDC42EP3, CDCP1, CDH11, CDH20, CDH22, CDH4, CDH8, CDHR2, CDK2AP1, CDK3, CDK5, CDK5R1, CDKAL1, CDKL1, CDKN1A, CDKN1B, CDO1, CDRT4, CDX1, CDYL, CEACAM20, CEACAM6, CELF2, CELF3, CELF4, CELSR1, CELSR2, CEMP1, CEND1, CENPV, CEP104, CEP170B, CEP85L, CFAP410, CFAP61, CFAP73, CFAP74, CFAP77, CFAP92, CFAP95, CFHR4, CFTR, CGN, CGNL1, CH25H, CHAF1A, CHD5, CHGA, CHL1, CHLSN, CHODL, CHRDL2, CHRM4, CHRNA3, CHRNA9, CHRNB4, CHST13, CHST5, CIITA, CIMAP2, CIPC, CIROZ, CIT, CLCN1, CLCN7, CLDN10, CLDN11, CLDN18, CLDN25, CLDN6, CLEC11A, CLEC14A, CLEC4M, CLIC3, CLMB, CLMP, CLSTN2, CLVS2, CLYBL, CMIP, CMKLR1, CMTM1, CMTM2, CMTM7, CMTR1, CMYA5, CNGA3, CNIH2, CNMD, CNPY1, CNTFR, CNTNAP1, CNTNAP5, COCH, COL11A2, COL12A1, COL13A1, COL14A1, COL17A1, COL18A1, COL1A2, COL21A1, COL23A1, COL26A1, COL2A1, COL4A2, COL6A3, COL9A2, COLEC11, COLGALT2, COMP, COPS9, CORIN, COX19, COX7A1, CPA2, CPA4, CPE, CPEB1, CPEB3, CPLX2, CPN1, CPQ, CPT1B, CR1L, CRACDL, CRB2, CRCT1, CREB3L2, CREB5, CRH, CRHR2, CRISP2, CRISPLD2, CRLF1, CROCC, CRTAC1, CRTC1, CRYBA2, CRYL1, CRYM, CSMD1, CSMD3, CSNK1E, CSPG5, CST9, CST9L, CTBP2, CTCF, CTF1, CTHRC1, CTIF, CTNNA2, CTNNB1, CTNND2, CTSB, CTSE, CTSK, CUX1, CXXC1, CYB5R3, CYP1B1, CYP26A1, CYP26C1, CYP2W1, CYP46A1, CYP4F22, CYP4F8, CYP4X1, CYP7B1, DAB1, DAB2IP, DAPK1, DAPK2, DBX1, DBX2, DCAF10, DCANP1, DCC, DCD, DCLRE1A, DCTD, DCTN1, DCTN4, DCUN1D1, DDAH2, DDO, DEFB1, DEFB132, DENND1A, DENND2A, DENND2B, DES, DGKQ, DGKZ, DHRS2, DHRS7B, DHX40, DIDO1, DIP2C, DIPK1A, DIRAS3, DIXDC1, DKK3, DKK4, DLEC1, DLEU7, DLG2, DLG4, DLGAP2, DLL3, DLX1, DLX5, DMRTA2, DMTN, DNAAF3, DNAH1, DNAH17, DNAH9, DNAJC15, DNAJC5, DNASE1L3, DNHD1, DNMT3A, DOC2A, DOCK1, DOCK6, DOK7, DOP1B, DPF3, DPH1, DPM2, DPP4, DRD4, DSCAML1, DSTYK, DTX1, DTX2, DUOX1, DUOXA2, DUSP14, DUSP22, DUSP5, DYNC1H1, DYSF, DYTN, DZIP1L, E2F7, EAF1, EBF1, EBF3, ECHDC3, ECM1, ECRG4, ECSIT, EDNRA, EEF2, EEFSEC, EEPD1, EFCAB12, EFCAB3, EFEMP1, EFNA2, EFR3B, EFS, EGFL8, EGFR, EGLN2, EHBP1L1, EHD2, EHD3, EHD4, EIF2AK2, EIF2AK3, ELAVL3, ELF5, ELFN1, ELFN2, ELK3, ELL2, ELMO3, ELMOD1, ELOVL5, EMC3, EMC8, EMX2, ENAH, ENTPD8, EP400, EPAS1, EPB41L3, EPCIP, EPHA10, EPHA4, EPHA8, EPHX3, EPS15L1, EPS8L2, ERBB4, ERC1, ERMAP, ERN2, ESAM, ESR1, ETFB, ETS1, EVA1A, EVA1B, EVC2, EVI5L, EVX1, EVX2, EXD3, EXOC2, EXOC6, EXOSC2, EXOSC6, EXOSC7, EXTL1, F7, FAIM2, FAM120B, FAM163A, FAM167B, FAM168B, FAM222A, FAM228A, FAM234B, FAM53B, FANCC, FANCD2OS, FBH1, FBLIM1, FBLL1, FBLN2, FBN1, FBN2, FBRSL1, FBXL16, FBXL18, FBXL19, FBXL22, FBXL7, FBXO21, FBXO27, FBXO31, FBXO41, FBXW10, FBXW10B, FBXW4, FCAR, FCER1G, FCN1, FCRL1, FCRL3, FDPS, FEN1, FER1L5, FES, FEZ1, FEZF2, FGA, FGF11, FGF18, FGF19, FGFBP1, FGGY, FGR, FHIP2A, FHL2, FHL3, FIGLA, FIGNL1, FLACC1, FLII, FLNB, FLYWCH1, FMN1, FMNL1, FMO1, FMOD, FN1, FNDC11, FNDC3B, FNDC8, FOXA1, FOXA2, FOXD2, FOXE3, FOXF1, FOXF2, FOXG1, FOXJ1, FOXK1, FOXK2, FOXL2, FOXN3, FOXP2, FPR1, FPR2, FRAT1, FRMD1, FRMD4A, FRMD4B, FRMD5, FSD1, FSD2, FSTL1, FTO, FUBP3, FUT1, FXN, FXYD3, FYN, FZD5, FZD9, G6PC1, G6PC3, GAA, GAB1, GABBR1, GABBR2, GABRA4, GABRA5, GABRB3, GAD1, GAK, GALNS, GALNT12, GALNT17, GALNT18, GALNT2, GALNT8, GAPDH, GAPDHS, GARIN2, GASK1A, GATA2, GATA3, GATA4, GATAD2B, GBGT1, GCK, GCM1, GCM2, GCOM1, GDNF, GDPD5, GET4, GFI1, GFRA3, GFRAL, GGT6, GHRH, GHSR, GIGYF2, GIMAP5, GIMAP6, GINS2, GIPC1, GIPC3, GIPR, GJA8, GJB2, GJB4, GLDN, GLI2, GLI3, GLIS1, GLP2R, GLS2, GLT1D1, GLYAT, GMEB1, GMEB2, GMIP, GNAO1, GNG4, GNG7, GOLIM4, GPC6, GPHA2, GPR107, GPR151, GPR156, GPR160, GPR161, GPR21, GPR26, GPR39, GPRC5A, GPRC5B, GPRIN2, GPS2, GPSM1, GPX5, GRAMD1A, GRAMD4, GRB10, GREB1, GREM1, GRID2IP, GRIK2, GRIN1, GRIN2A, GRK1, GRK5, GRK7, GRM4, GRM8, GSDME, GSE1, GSG1, GSG1L, GSTM4, GUCA1A, H1-1, H2AC16, H2BC5, HAGH, HAGHL, HARS2, HAS1, HAVCR2, HCAR1, HCK, HCN1, HCN2, HCN4, HCRT, HCRTR1, HDAC4, HDDC3, HEBP1, HEBP2, HECW1, HHIPL1, HIC1, HIP1, HIVEP3, HK1, HLA-DOA, HLA-G, HLF, HLX, HMGA1, HMX3, HNF1B, HOATZ, HOMER2, HOOK2, HOXA10, HOXA2, HOXA3, HOXA4, HOXA5, HOXA6, HOXA9, HOXB1, HOXB2, HOXB3, HOXB7, HOXB8, HOXC10, HOXC13, HOXC4, HOXD10, HOXD11, HOXD3, HOXD9, HPCAL1, HPSE2, HRH1, HRK, HS3ST3B1, HS3ST4, HS6ST1, HSD11B1L, HSF4, HSPB2, HSPB6, HSPB9, HSPBP1, HSPG2, HTR1B, HTR1E, HTR6, HYAL2, IAH1, ICAM4, ICE1, IDUA, IFFO1, IFITM5, IFT122, IFT56, IGDCC3, IGDCC4, IGF1R, IGFBP2, IGFBP4, IGFBP6, IGFBP7, IGSF21, IKZF1, IKZF4, IL12B, IL12RB2, IL17A, IL17D, IL17RE, IL17REL, IL19, IL20RA, IL27, IL3, IL4I1, IL6R, ILDR2, IMPDH2, IMPG1, INAVA, INF2, INHA, INPP5A, INPP5D, INSM1, INSM2, IQCE, IQCJ, IQCN, IQSEC1, IQSEC3, IRF2, IRGC, IRS2, IRX3, IRX4, IRX6, ISL2, ISLR, ISM2, ITGA2B, ITGA4, ITGA6, ITGAE, ITGAX, ITIH1, ITIH5, ITK, ITM2C, ITPKA, ITPRIP, IVL, IZUMO1, JAG2, JAK3, JAKMIP1, JAKMIP3, JAM3, JRK, KALRN, KAT7, KATNIP, KAZN, KBTBD11, KCNA3, KCNA4, KCNA5, KCNA6, KCNAB3, KCNB2, KCNC1, KCNE3, KCNH2, KCNH3, KCNH4, KCNIP1, KCNIP2, KCNIP3, KCNJ14, KCNJ3, KCNJ8, KCNJ9, KCNK13, KCNK4, KCNK7, KCNMA1, KCNN3, KCNN4, KCNQ1, KCNQ2, KCNQ5, KCNS1, KCNS2, KCP, KCTD1, KCTD12, KCTD4, KDM2B, KDM3B, KDM4B, KHDC1, KIAA0513, KIAA1217, KIAA1549L, KIF18B, KIF19, KIF1A, KIF1B, KIF26A, KIFC2, KIRREL1, KIRREL2, KLB, KLC1, KLC2, KLF14, KLF16, KLF4, KLHDC4, KLHDC7B, KLHDC8A, KLHL29, KLHL31, KLHL33, KLHL5, KLK11, KLK6, KPNA4, KRABD3, KREMEN1, KREMEN2, KRT12, KRT3, KRT32, KRT72, KRTAP1-5, KRTCAP3, KSR1, KSR2, L1TD1, LAG3, LAMB1, LASP1, LCE1C, LCE2A, LCE3E, LCN12, LDHC, LDLRAD1, LDLRAD4, LEFTY2, LEP, LEPR, LETM1, LGALS3, LHFPL2, LHFPL6, LHX3, LHX6, LHX9, LILRA2, LILRB2, LIMA1, LIMCH1, LIMD1, LIMD2, LIME1, LIMK1, LIMS2, LIN28B, LMF1, LMO4, LMTK3, LMX1A, LMX1B, LNX1, LPAR3, LPAR5, LPCAT1, LPIN1, LRATD2, LRBA, LRFN1, LRMDA, LRP1, LRP5, LRP8, LRRC15, LRRC24, LRRC3, LRRC34, LRRC43, LRRC4B, LRRC4C, LRRC59, LRRC71, LRRC8C, LRRC8D, LRRFIP1, LRRK1, LRRN4CL, LRRTM4, LSAMP, LSP1, LTBP1, LTBP2, LTBP3, LTC4S, LTF, LTK, LY6D, LY6G5C, LYL1, LYNX1, LYPD1, LYPD3, LYPD5, LZTFL1, MAB21L4, MACIR, MACROD1, MACROH2A1, MAD1L1, MAEA, MAFB, MAFF, MAGI1, MAJIN, MAL, MALL, MAML2, MAML3, MAN1A1, MAN1C1, MANBAL, MANEAL, MAP1LC3A, MAP2, MAP3K11, MAP3K6, MAP3K7, MAP7D1, MAPK11, MAPK4, MAPRE3, MAPT, MARCHF1, MARCHF11, MARCHF9, MAS1L, MAST3, MATN4, MBOAT7, MBP, MC3R, MCF2L, MCOLN2, MDFI, MDFIC, MDGA1, MDGA2, ME3, MED13L, MEDAG, MEFV, MEIS2, METAP1D, MEX3A, MFAP4, MFHAS1, MFSD1, MFSD6L, MIA3, MICAL3, MICB, MIXL1, MKRN3, MKX, MLLT1, MLNR, MLST8, MLXIPL, MMP12, MMP14, MMP23B, MMP28, MMP3, MMP9, MNDA, MNMIP1, MNX1, MOG, MORN1, MPP4, MPP7, MPRIP, MR1, MREG, MRGPRD, MROH1, MROH5, MROH6, MROH7, MS4A13, MS4A3, MS4A6A, MS4A6E, MSANTD1, MSH5, MSI1, MSI2, MSMB, MSRB3, MSX1, MTCL3, MTHFD1L, MTIF3, MTMR10, MTMR12, MTMR7, MTNR1B, MTSS1, MTUS1, MUC16, MUC4, MUC6, MUCL1, MUSTN1, MVB12B, MVP, MXI1, MYADML2, MYBPC1, MYCBP, MYF5, MYH14, MYH7, MYH8, MYL9, MYLK4, MYO10, MYO15B, MYO18A, MYO1C, MYO7A, MYOF, MYOG, NAA25, NAALADL1, NAGLU, NALCN, NARS1, NAT1, NAT16, NAV1, NAV2, NAV3, NBEA, NCALD, NCAM1, NCK2, NCKAP5, NCOA4, NCSTN, NDRG1, NDRG2, NDST1, NDST4, NDUFS2, NECAB2, NEFL, NEFM, NEK4, NEK5, NEU1, NEURL1B, NEUROD2, NEUROD6, NFATC1, NFE2L2, NFIC, NFIL3, NFIX, NFKBID, NFU1, NGEF, NGFR, NHSL3, NID2, NKAIN1, NKAIN2, NKAIN3, NKAPL, NKD1, NKX6-1, NKX6-2, NLRP14, NLRP6, NLRP9, NME2, NMNAT2, NODAL, NOPCHAP1, NPHP1, NPHP4, NPLOC4, NPR3, NPSR1, NPY2R, NPY4R, NR1H4, NR1I2, NR2E1, NR2F1, NR5A2, NREP, NRG3, NRIP3, NRN1, NRP1, NRXN1, NRXN2, NRXN3, NSD1, NSF, NSMAF, NSUN3, NT5E, NTN1, NTRK1, NUAK1, NUDT18, NUP210L, NWD2, NXN, NXNL2, NXPH2, NYNRIN, OC90, ODAD3, OGFOD3, OLFM1, OLFM2, OLFM3, OLFML2A, OPA1, OPA3, OPCML, OPLAH, OR10AG1, OR10J1, OR10S1, OR10T2, OR10X1, OR10Z1, OR11H4, OR13A1, OR1A1, OR1M1, OR2B11, OR2M3, OR2T6, OR2W1, OR4A47, OR4C12, OR4C13, OR4D1, OR4D2, OR51B5, OR51B6, OR51F2, OR52A1, OR52E8, OR52M1, OR52N1, OR56A3, OR5AS1, OR5AU1, OR5B12, OR5B3, OR5D18, OR5H6, OR5I1, OR5L1, OR5M10, OR5T1, OR5T3, OR6C4, OR6K2, OR6K3, OR6N1, OR6P1, OR6Y1, OR7C1, OR7C2, OR7G1, OR7G2, OR8D1, OR8D2, OR8H1, OR8H2, OR8J3, OR8K1, OR8K5, OR8U8, OR9Q1, OR9Q2, ORAI2, OSCAR, OSR2, OTP, OTULIN, OTX2, OVOL1, P2RX2, P2RX6, P2RY6, P4HA2, P4HA3, PABPC4, PACRG, PACS2, PADI4, PAEP, PAG1, PAK5, PALLD, PALM, PANX2, PAPLN, PAPSS2, PARD3B, PARK7, PARVG, PATZ1, PAX3, PAX4, PAX5, PAX6, PAX7, PAX8, PAX9, PBRM1, PBX1, PBX3, PC, PCDH8, PCDH9, PCDHA12, PCDHA2, PCDHA6, PCDHB3, PCDHB6, PCDHB7, PCDHB8, PCDHB9, PCDHGA1, PCDHGA2, PCDHGA4, PCDHGB5, PCK2, PCP4L1, PCSK2, PDE11A, PDE3B, PDE6B, PDGFA, PDGFD, PDK4, PDLIM4, PDLIM5, PEAK3, PEAR1, PER2, PEX14, PFKFB3, PFN3, PGGHG, PGGT1B, PGK2, PHACTR3, PHF13, PHLDA3, PHLPP1, PHOX2A, PHOX2B, PHYHIP, PHYKPL, PI3, PID1, PIGQ, PIGX, PIGZ, PIK3CD, PIK3R6, PIP4K2A, PIP5K1C, PITHD1, PITPNM2, PITPNM3, PITX1, PITX2, PKDREJ, PKHD1, PKLR, PKP3, PLA2G4C, PLAGL1, PLCH2, PLD5, PLEC, PLEKHA4, PLEKHA6, PLEKHB1, PLEKHG3, PLEKHH1, PLEKHM3, PLEKHN1, PLEKHO2, PLEKHS1, PLIN5, PLOD2, PLXNA2, PLXNA4, PLXNB2, PLXNC1, PMAIP1, PML, PMM2, PNLIPRP1, PNMA2, PNPLA1, PNPLA6, PODN, POLN, POLR1A, POM121L12, POMC, POU5F1, PPIF, PPIH, PPIL1, PPM1H, PPP1R10, PPP1R12C, PPP1R13L, PPP1R16A, PPP1R16B, PPP1R17, PPP1R3A, PPP1R3C, PPP2R2B, PRAC1, PRAM1, PRDM13, PRDM16, PRDM2, PRDM6, PRELID3A, PRIMA1, PRKAG2, PRKAR1B, PRKCA, PRKCB, PRKCG, PRKCH, PRKCZ, PRKD2, PRKG1, PRKG2, PRMT2, PROCA1, PROCR, PROKR1, PROM2, PROSER2, PROSER3, PRR12, PRR15, PRR16, PRR30, PRR5, PRRT1, PRRX1, PRSS16, PRSS22, PRSS23, PRSS27, PRSS55, PRTFDC1, PRX, PSD3, PSORS1C1, PSORS1C2, PTCH1, PTCRA, PTDSS1, PTGDR2, PTGR1, PTGR3, PTGS2, PTH1R, PTK2, PTOV1, PTPRD, PTPRE, PTPRF, PTPRG, PTPRH, PTPRN2, PTPRR, PTPRU, PTPRZ1, PTTG1, PVALB, PXDN, PXDNL, PYHIN1, QPRT, QRFPR, QTGAL, R3HCC1, R3HCC1L, R3HDML, RAB11FIP4, RAB15, RAB18, RAB1A, RAB37, RAB6B, RAC3, RAD51B, RADIL, RAI1, RAI14, RALYL, RAMP1, RAP1GAP, RAPGEF1, RAPGEFL1, RARG, RASA3, RASAL1, RASGRP1, RASGRP2, RASIP1, RASL10B, RASSF1, RASSF10, RASSF3, RBFOX1, RBFOX3, RBM19, RBM44, RBMS3, RBP1, RBP3, RBPMS, RCCD1, RCVRN, RD3, RDH14, REC8, RECK, REDIC1, REG1A, REG3A, REG3G, RELT, REM2, RERE, RET, RFTN1, RFX1, RGL1, RGL3, RGMA, RGS1, RGS10, RGS12, RGS20, RGS22, RGS3, RGS5, RGS6, RGS7, RGS7BP, RHBDL3, RHOBTB1, RIC3, RIMBP2, RIMS3, RIN2, RIN3, RIPK3, RIPOR2, RNASE3, RNASE7, RNASEH2A, RNF111, RNF121, RNF144A, RNF150, RNF207, RNF220, RNF39, RNH1, RNMT, ROBO3, ROBO4, ROR1, RORA, RPH3A, RPH3AL, RPL10L, RPL11, RPL22, RPS15A, RPS9, RPTOR, RRBP1, RREB1, RSAD2, RSPO2, RTKN, RTN1, RTN4RL1, RTP1, RUNX1T1, RUNX3, RUSC1, RXRA, RXRG, RYR1, S100A2, S100A8, S1PR1, S1PR3, SACK1A, SACS, SALL1, SALL4, SAMD12, SAMD14, SAXO4, SBK1, SBNO2, SBSPON, SCAND3, SCARA3, SCARA5, SCARB1, SCD, SCGB1D4, SCGB3A1, SCGN, SCHIP1, SCN10A, SCN1B, SCN2A, SCN8A, SCNN1A, SCP2D1, SCRT2, SCT, SCUBE1, SDC1, SDC3, SDCCAG8, SDK1, SEC14L5, SEC31B, SEL1L3, SEMA4A, SEMA5A, SEMA6B, SEPTIN11, SEPTIN14, SEPTIN9, SERP2, SERPINA10, SERPINE2, SERPING1, SERTM1, SFRP1, SFSWAP, SFT2D1, SFT2D3, SFTA2, SFXN3, SGCZ, SGIP1, SGO1, SGSM1, SH2B2, SH2D3C, SH3TC1, SHANK2, SHANK3, SHBG, SHF, SHISA6, SHISA9, SHISAL2B, SHOX2, SHROOM1, SHTN1, SIDT1, SIGIRR, SIGLEC10, SIGLEC11, SIGLEC12, SIGLEC8, SIM2, SIPA1, SIPA1L1, SIRAL2, SIX2, SIX6, SKAP1, SKI, SLAMF8, SLC10A6, SLC11A1, SLC12A4, SLC12A5, SLC13A3, SLC13A4, SLC15A2, SLC16A4, SLC16A5, SLC17A6, SLC17A7, SLC17A9, SLC19A1, SLC1A6, SLC1A7, SLC22A8, SLC23A1, SLC25A18, SLC25A2, SLC26A11, SLC26A9, SLC27A1, SLC29A3, SLC2A9, SLC30A2, SLC32A1, SLC35F3, SLC35G6, SLC36A2, SLC38A1, SLC38A10, SLC39A12, SLC43A1, SLC43A2, SLC43A3, SLC44A2, SLC44A4, SLC44A5, SLC45A2, SLC49A3, SLC4A11, SLC4A3, SLC68A1, SLC6A15, SLC6A17, SLC6A18, SLC6A3, SLC6A5, SLC6A6, SLC7A5, SLC7A6, SLC8A1, SLC8A3, SLC9D1, SLCO1A2, SLIT1, SLPI, SLX9, SMAD3, SMAD6, SMCO1, SMOC2, SMPD3, SMPDL3A, SMTNL2, SNAP25, SND1, SNED1, SNRPF, SNRPN, SNX13, SNX20, SNX25, SNX29, SNX31, SORCS2, SORL1, SOSTDC1, SOX10, SOX6, SOX7, SOX9, SP5, SP8, SPACA1, SPARCL1, SPATA6, SPATS1, SPATS2, SPATS2L, SPECC1L, SPEF2, SPEG, SPIB, SPIN1, SPMAP1, SPMAP2, SPMIP8, SPON1, SPP2, SPRED3, SPRR3, SPRR4, SPRTN, SPRYD3, SPSB1, SPTA1, SPTB, SPTBN4, SRCIN1, SRL, SRRM4, SSB, SSBP4, SSH1, SST, SSU72, SSUH2, ST3GAL4, ST6GAL1, ST8SIA3, STAB1, STAP2, STARD10, STAT1, STC2, STEAP2, STK24, STMN2, STMN4, STOML1, STON2, STPG4, STRAP, STX11, STX18, STX1A, STX8, SUCLA2, SULT1C4, SUMO3, SUSD2, SUSD4, SUSD6, SWSAP1, SYCP1, SYCP2L, SYNDIG1L, SYNE1, SYNGAP1, SYNGR3, SYPL2, SYT16, SYT4, SYT6, SYT7, SYT8, SYTL1, SZT2, TACC2, TACR3, TAFA1, TAFA4, TAFA5, TAGLN, TANC1, TAOK2, TAOK3, TAP2, TARM1, TARS3, TBC1D14, TBC1D16, TBC1D20, TBC1D22A, TBC1D24, TBCD, TBKBP1, TBPL2, TBR1, TBX1, TBX15, TBX20, TBX5, TBXA2R, TBXT, TCAP, TCF12, TCF20, TCF21, TCF3, TCF7L1, TCHH, TCIRG1, TCL1B, TCN1, TCP11, TCP11L1, TDRD9, TEAD1, TEAD3, TENM1, TENM2, TENM4, TERT, TET1, TEX2, TEX26, TF, TFAP2A, TFAP2B, TFAP2E, TGFB1, TGIF1, TGIF2, THEMIS2, THSD7A, THSD7B, THY1, TIE1, TIMP2, TINAG, TIPE2, TIPE3, TLCD3B, TLE3, TLE6, TLK1, TLR5, TLX2, TM2D3, TM6SF2, TMCC3, TMED7-TICAM2, TMEM108, TMEM11, TMEM119, TMEM131L, TMEM132B, TMEM132C, TMEM132D, TMEM140, TMEM161A, TMEM175, TMEM178A, TMEM190, TMEM200B, TMEM202, TMEM222, TMEM263, TMEM51, TMOD3, TMPRSS11F, TMPRSS4, TMTC1, TNC, TNFAIP3, TNFRSF10B, TNFRSF10C, TNFRSF11B, TNFRSF1B, TNFRSF8, TNFRSF9, TNFSF11, TNFSF9, TNK1, TNNC1, TNNC2, TNRC18, TNS1, TNXB, TOLLIP, TOM1L1, TP73, TPM4, TRADD, TRAF3, TRANK1, TRAPPC9, TRHDE, TRIL, TRIM13, TRIM26, TRIM29, TRIM31, TRIM40, TRIM46, TRIM54, TRIM61, TRIM71, TRIM72, TRIML1, TRIO, TRPC7, TRPM2, TRPM4, TRPS1, TRPV3, TRPV4, TSC22D4, TSKU, TSNARE1, TSPAN10, TSPAN18, TSPAN4, TSPEAR, TSPOAP1, TSSK2, TTC33, TTC39A, TTLL10, TTN, TTYH2, TUBA3C, TUBB6, TUFT1, TULP1, TULP4, TUT4, TXK, TYK2, UBA2, UBAP2, UBE2F, UBE2V1, UBE3A, UBE3C, UBR5, UBR7, UCN, UHMK1, ULK2, UMOD, UNC119B, UNC13A, UNC13C, UNC13D, UNC5A, UNC5D, UNC80, UPK1B, UPK3A, USP2, USP35, USP43, USP44, UTP25, UVRAG, VAMP5, VAT1L, VAV2, VAX2, VEZF1, VIPR2, VPREB1, VPS13A, VPS13D, VPS51, VPS9D1, VSIG2, VSIG8, VSX1, VSX2, VTN, VWA1, VWA2, VWA5B1, VWA5B2, VWA7, VXN, WDFY4, WDR1, WDR27, WDR37, WDR49, WDR5, WDR86, WDR88, WDR90, WFDC10A, WFDC10B, WFDC11, WFDC12, WHR1, WIPF3, WIPI2, WNK4, WNT10A, WNT3, WNT5A, WNT5B, WNT7A, WT1, WWC1, XIRP2, XKR4, XRRA1, XYLT1, YEATS4, YIF1A, YIF1B, YJEFN3, YOD1, YPEL4, YY1AP1, ZBED3, ZBTB10, ZBTB12, ZBTB16, ZBTB20, ZBTB38, ZBTB46, ZBTB7B, ZC3H3, ZC3H4, ZCCHC14, ZCCHC24, ZDHHC14, ZEB2, ZFHX3, ZFHX4, ZFP64, ZFR2, ZFTA, ZFYVE21, ZHX1, ZHX3, ZIC1, ZIC2, ZIC4, ZIC5, ZKSCAN7, ZMIZ1, ZMYM4, ZNF154, ZNF177, ZNF233, ZNF236, ZNF239, ZNF274, ZNF324, ZNF362, ZNF385A, ZNF414, ZNF423, ZNF445, ZNF473, ZNF500, ZNF514, ZNF525, ZNF541, ZNF551, ZNF556, ZNF575, ZNF578, ZNF583, ZNF584, ZNF589, ZNF608, ZNF628, ZNF662, ZNF668, ZNF703, ZNF709, ZNF710, ZNF716, ZNF727, ZNF783, ZNF804B, ZNF808, ZNF875, ZSCAN12, ZZEF1
Column: jc.2017-00881.st1.xlsx-Tab_Supl_2-Unnamed_19

Genes (21): ADGRE2, ATP6V0C, CXXC5, DCD, FFAR2, GPR21, HRH1, LAIR2, MBP, NLRP11, OR2M3, OR2T6, OR4K15, OR52B2, OR52M1, OR6K2, OR9G4, PFKFB2, RTN3, THSD7B, YPEL4
Column: jc.2017-00881.nxml--Gene_Symbol

Paper: PMC5673278 (part 2 of 2)
